Gene lists read by software from the paper's tables and supplementary files (Rummagene). Names were converted to human gene symbols, whatever the organism studied; row order is not kept.

Genes (7): KLK3 ERG FOLH1 FOXA1 DLX1 HOXC6 AMACR
Column: JEV2-13-e12491.nxml-TABLE_3-Unnamed_0; JEV2-13-e12491-s001.docx-1-Indicators

Genes (8): SPDEF DLX1 HOXC6 AMACR ERG FOXA1 FOLH1 KLK3
Column: JEV2-13-e12491-s001.docx-0-Genes; JEV2-13-e12491-s001.docx-2-Genes; JEV2-13-e12491-s001.docx-3-Genes

Genes (6): KLK3 HOXC6 DLX1 FOLH1 AMACR ERG
Column: JEV2-13-e12491-s001.docx-4-Genes

Paper: PMC11341834
